Paper: PMC3606754
Gene lists read by software from the paper's tables and supplementary files (Rummagene). Names were converted to human gene symbols, whatever the organism studied; row order is not kept.

Column: CMMM2013-989307.nxml--Symbol
Caption: The characteristics of the genes are presented in Table 1 (candidate genetic studies) and **Table 2**  Susceptibility genes for KD identified with association at genome-wide significanceFCGR2ABLKCASP3ITPKCCD40LCD40HLA-DQB2HLA-DOBNFKBIL1LTANAALADL2ZFHX3DAB1PELI1COPB2ERAP1IGHVABCC4
Genes (66): IL1RN, MMP12, ANGPT1, TNFRSF1A, AGTR1, MMP3, LTA, KDR, MIF, VEGFA, CD40LG, MMP11, NOD1, HLA-G, TSHZ1, FGB, IL1B, BAG6, TGFB2, IL4, IL10, CCR5, ABHD16A, CD209, MICA, PRRC2A, TIMP4, RETN, CD40, SLC11A1, FCGR3B, PDCD1, TPH2, MBL2, CD14, ABO, ITPKC, COL11A2, CASP3, HLA-E, PELI1, ACE, CCR2, BTNL2, IL18, TNF, TIMP2, FCGR2B, HP, HLA-B, CCL5, MMP13, HLA-C, MICB, SMAD3, ITPR3, VWA7, TGFBR2, PLA2G7, CCL3L1, CCR3, MSH5, NLRP1, CTLA4, CRP, MTHFR

Column: CMMM2013-989307.nxml--Gene
Genes (18): HLA-DQB2, IGH, CD40, PELI1, COPB2, FCGR2A, ERAP1, CD40LG, CASP3, HLA-DOB, LTA, DAB1, ABCC4, ZFHX3, BLK, NAALADL2, ITPKC, NFKBIL1

Column: CMMM2013-989307.pdf-2-Unnamed_0
Genes (5): VWA7, MSH5, MICB, BAG6, MICA
